Gene lists read by software from the paper's tables and supplementary files (Rummagene). Names were converted to human gene symbols, whatever the organism studied; row order is not kept.

Genes (6): PKM, CAV1, PTX3, HMGA2, NID1, SERPINE1
Column: Table_8.XLSX-HNSCC-mRNA
Caption: DEMIs in our triads for pancreatic cancer and thyroid cancer, affecting the overall survival (**Supplementary Table 8**)  Click here for additional data file

Genes (6): FGFR1, SERPINE1, GJA1, AKAP12, SOCS3, ACVR1
Column: Table_8.XLSX-GASTRIC-mRNA
Caption: DEMIs in our triads for pancreatic cancer and thyroid cancer, affecting the overall survival (**Supplementary Table 8**)  Click here for additional data file

Genes (94): DLX5, MYO5A, CD274, PXN, IFI27, P4HA1, SERPINE1, RAD51, KIF2A, MMP12, SETD2, PTX3, IL1B, MET, CHEK1, IFIT1, ANLN, RUNX2, TGFB2, TYMS, CDK6, CASK, CXCR4, SFRP4, TUSC2, CAV1, MMP1, DPH1, FOXM1, FSCN1, KLF10, ASAP1, NID1, HMGA2, E2F3, MMP7, MEST, GALT, HOXD10, TFPI2, SOX11, STAT1, LMNB2, NFKBIA, SH2B1, IGF2BP3, FGF2, CPSF1, COL5A1, CDC25A, PKM, PDGFRB, SNAI1, IL24, RASSF8, CXCL8, MYD88, PMAIP1, SPRY4, THEMIS2, MMP10, PLD2, AP2M1, MMP9, TP63, BIRC5, IRS1, SWAP70, ACVR1, SMAD7, ADAM17, RTKN, CCNE1, MAD2L1, PTK2, MCM10, ITGB1, CD47, DCBLD2, PTGS2, SPARC, RECK, MCM2, SOCS1, MAP3K13, CCL2, MMP2, DTL, CLDN1, HSPA4L, ANGPT2, FZD2, ISYNA1, RAN
Column: Table_5.XLSX-HNSCC-Unnamed_11; Table_3.XLSX-HNSCC-Unnamed_8
Caption: Table 4. We now have a DE triad of circRNA–miRNA–mRNA for seven different cancers (**Supplementary Table 5**)  Click here for additional data file

Genes (74): TYMS, TWIST1, AKAP12, MMP1, TCF4, CEP19, PRDM1, P2RX7, FZD2, ALOX5, CCND2, ECM1, MMP9, SPHK1, CXCL8, ENPEP, TNFAIP3, TP53INP1, FGFR1, SOCS3, MAF, CD9, RAPH1, KIF21A, SRGAP1, IL18, KLF13, EDNRA, IL1B, TRAPPC10, FOXM1, HIF1A, DPYSL3, MMP11, MCM2, LIF, E2F3, NUDT1, FOS, KRT7, DUSP6, MEST, E2F2, BCL2, TACSTD2, ERG, ITGA9, PODXL, HDAC4, CBFB, FUS, CD44, ABCC4, SWAP70, SFRP4, ACVR1, ETS1, SLC7A1, SERPINE1, TBC1D1, COL5A1, GJA1, MMP7, CDH5, ASAP1, PIK3CD, JAG1, ABRACL, THEMIS2, MTA1, NOTCH1, VEGFA, SOX9, EZH2
Column: Table_5.XLSX-Gastric-Unnamed_11; Table_3.XLSX-Gastric_cancer-Unnamed_8
Caption: Table 4. We now have a DE triad of circRNA–miRNA–mRNA for seven different cancers (**Supplementary Table 5**)  Click here for additional data file

Genes (81): PSMD10, NEDD4L, PKM, RAP2A, CBX7, AURKB, TGFA, PDE4B, FASN, DR1, BIRC5, DMD, NRAS, CXCR6, DKK1, TNF, THRB, EZH2, SPAG5, HES1, MTHFD1, MMP2, CDH1, ITGA9, FKBP5, SSX2IP, VEGFA, ASF1B, CTNNB1, CDK4, ETS1, BMP4, PPM1K, FOXO1, CPD, ID2, TERT, CPNE7, MUC1, STC2, AP3B1, TTK, ACAT1, CASR, EPHA2, RECK, DPYD, ENDOD1, STAT3, CD274, GSR, BTG3, PIM1, NOTCH3, HOXD8, PAX3, MYB, TRIM24, SRGAP2, MGMT, CCND1, BCL2, GDNF, NTRK3, KEAP1, AXIN2, RAB34, SRGAP1, FLOT1, EDEM1, MMP9, EVI5, MAFB, MYC, MMP1, PTK2B, CDK6, TRIB2, CYFIP2, TAL1, TGFBR2
Column: Table_5.XLSX-Liver-Unnamed_11; Table_3.XLSX-Liver_cancer-Unnamed_8
Caption: Table 4. We now have a DE triad of circRNA–miRNA–mRNA for seven different cancers (**Supplementary Table 5**)  Click here for additional data file

Genes (51): SNAI1, IDO1, SOCS6, FGF1, TCEAL1, PREX2, BCL11A, NRP2, MMP1, PHLPP1, COL4A1, PKLR, AQP3, SMAD7, BCL2, MYC, TP53, PPM1D, PLA2G4B, GLI1, RUNX2, KLF5, BMPR2, MMP2, FHIT, NES, TERT, SEC24D, SP1, NOTCH1, IRS2, ZBTB18, MACC1, ADAM17, MSH3, COL5A2, RICTOR, TEAD4, NOB1, PDGFRB, NOTCH2, MDM2, NACC1, PTEN, NOVA1, MAF, CDH2, FBN1, ERBB2, PRDX2, NRP1
Column: Table_5.XLSX-Lung-Unnamed_11; Table_3.XLSX-Lung_cancer-Unnamed_8
Caption: Table 4. We now have a DE triad of circRNA–miRNA–mRNA for seven different cancers (**Supplementary Table 5**)  Click here for additional data file

Genes (37): ZEB1, FASLG, HMGA2, FOXM1, CTNNB1, LRP6, LIN28A, SFRP4, FGF20, GPC1, RECK, OIP5, SOCS6, BCL2, FGF1, GLI1, NOB1, SMO, NF1, FGFR1, SMAD4, RUNX2, DKK3, GCLC, TLE1, MET, NOTCH1, EGR1, NR5A2, PPM1F, PRKCD, RHOT1, CFTR, PCLAF, WNT1, SCO2, NFKBIA
Column: Table_5.XLSX-Breast-Unnamed_11; Table_3.XLSX-Breast_cancer-Unnamed_8
Caption: Table 4. We now have a DE triad of circRNA–miRNA–mRNA for seven different cancers (**Supplementary Table 5**)  Click here for additional data file

Genes (24): MMP2, TRAPPC2B, FOS, PDGFRB, SIRT1, FBN1, BMPR2, EZH2, FHIT, PIK3R1, ABCG2, FN1, PPM1D, COL5A2, PIK3CA, COL4A2, NR4A2, COL3A1, SERPINH1, COL4A1, IGF1R, SMAD7, PTPN14, MAGI2
Column: Table_5.XLSX-Pancreatic-Unnamed_11; Table_3.XLSX-Pancreatic_cancer-Unnamed_8
Caption: Table 4. We now have a DE triad of circRNA–miRNA–mRNA for seven different cancers (**Supplementary Table 5**)  Click here for additional data file

Genes (72): BIRC5, ABCA1, CDH2, AGTR1, ERBB3, CCND1, LPL, CYP1B1, STAT1, S100A1, CA2, ZFPM2, SOX4, SPRY2, TGFBI, CXCL10, ALK, AR, VCAN, ANLN, TGFBR1, PGR, DDB2, IGF2BP2, ANK3, RUNX2, FYN, BBC3, TCF7L1, THBS2, TYMS, TP63, CDKN2B, MMP1, TIAM1, RUNX1, RCAN1, WASF3, TIMP1, PLAG1, IRS1, AHR, AKAP12, SRCIN1, AXIN2, NTM, KLF4, LCN2, KIT, CDC6, LPAR1, DUSP5, PPARGC1A, CLDN10, DSC2, MET, NOX4, ATP8A2, CHL1, MMP13, SDC4, ABLIM1, AKR1C2, FOS, TUSC3, PTPRD, ELOVL6, PLAU, GAP43, MMP9, ABCG2, HMGA2
Column: Table_5.XLSX-Thyroid-Unnamed_11; Table_3.XLSX-Thyroid_cancer-Unnamed_8
Caption: Table 4. We now have a DE triad of circRNA–miRNA–mRNA for seven different cancers (**Supplementary Table 5**)  Click here for additional data file

Genes (24): ACTC1, BMPR2, PDE4D, E2F1, FXN, PIK3CA, PER1, RAP1B, MYBL2, SOCS6, GIT1, IGF1R, BCL2, DICER1, MCL1, NPAS4, EDEM1, NFKB1, FOXM1, BLVRB, NR5A2, FAM162A, HSPB2, FGF21
Column: Table_5.XLSX-Colorectal-Unnamed_11
Caption: Table 4. We now have a DE triad of circRNA–miRNA–mRNA for seven different cancers (**Supplementary Table 5**)  Click here for additional data file

Genes (48): SLC2A4, SOX2, RECK, LRRK2, FASLG, TGFB2, MYOCD, PDGFD, ALDH3A1, NFIA, CREB5, FBN1, MMP16, AKR1B10, NRN1, SFRP1, MMP12, SAMD5, MYL9, ZEB2, PDK4, KLF4, MYC, FZD7, LRRC4, SEMA3A, PCDH8, TCEAL7, ROBO2, CXCL2, BDNF, DIXDC1, CFTR, PRDM1, EGF, HBEGF, FGF9, ITGB3, ITGA9, SOX5, HMGA2, NFIX, FMN2, CD274, IL6, NAMPT, ZEB1, GRM4
Column: Table_5.XLSX-Cervical-Unnamed_11
Caption: Table 4. We now have a DE triad of circRNA–miRNA–mRNA for seven different cancers (**Supplementary Table 5**)  Click here for additional data file

Genes (1946): MYL11, ITGAM, CCDC85A, DIAPH2, SF3A1, RAPGEF3, EIF4G2, PSG4, SRP68, GFPT1, SPTB, FNIP1, FBLN2, PLK4, CRACD, THOP1, LIG3, AFF1, SLITRK6, KRTAP5-3, USP40, DENND5B, PRR15L, CWF19L1, IFNGR1, ACIN1, SLC2A14, SPRTN, ACTN2, COPA, RIMKLB, VPS13D, DTX1, CEP170, UBR3, PDCD6IP, ERAP1, SLC4A4, NCAPD3, PIK3R1, AMPD1, ZNF816, CKAP2, DMWD, CTNNB1, TP53, IVD, ZNF841, PRKG1, AGER, FRG2C, HLA-A, ZNF266, COLEC11, DNAH2, SORCS1, AP2A1, ZFYVE16, LAMA4, SFN, NUDT21, KLHL4, KRT78, MUC6, OTOF, DZIP3, CBL, CFAP47, RTP1, PIK3CB, SMPDL3A, KCNA6, SOCS5, KSR2, ZNF44, ABCD2, ZNF530, EPHB3, H4C5, BCL9, ATP10D, PRLR, SECISBP2L, LCT, GOLGB1, EPHA7, HEATR1, SAFB, KRT33A, NF2, FEZF1, ABCA4, HCRTR2, ANKEF1, DCD, ZNF491, RBL2, GSTP1, MYH9, PON3, NOX5, NLRP13, OGDHL, AP1B1, PCDHA2, EPHX2, BRCA1, TRPA1, CACNA1H, NACA, TSC2, NFKBIZ, ASAP2, GCFC2, PCDHGA2, ENPP1, UBE3A, CCKAR, TROAP, CKB, HIP1, TOPORS, TRIM23, INO80, H2AC20, ABCC1, ZNF804B, PAK6, DAGLA, SH3RF1, MMP27, EHMT1, ZFP36L2, IL1R1, ITPR3, TPO, GXYLT2, TMEM132D, DGKD, FAT1, MARK1, TLN1, OR2T34, HSP90B1, WDR11, LMTK3, RBL1, CCNL2, KIZ, DCHS1, THAP12, SSH1, NFATC3, COPB1, TEX55, ESD, MNDA, LRP1B, ADCY10, CCDC138, USP7, HCLS1, TSPYL5, PPP4R4, HAPLN3, YIPF4, RETREG3, DUOXA1, PABPC3, LIN28A, PCCA, DHX36, NOL8, FAM47C, CD74, DGKI, KIAA1210, CCDC110, MTA2, SACK1G, NRXN1, GTF3C1, UTP20, BLTP2, CNOT1, NLRP5, ASPA, TFCP2, HELQ, MOCS1, ZNF684, OR2D3, TNC, PCDHB9, FOXM1, DZIP1, GLUD2, NPFFR2, PCDHGB1, CUL7, PRB1, FASN, COL6A2, TAF4, TMEM125, BCAN, SETDB1, NPEPPS, H3C3, WAPL, LIN28B, CREB3L3, PIK3R5, SLC12A7, OSBPL1A, CMYA5, FLG, HADH, CNKSR1, TRHR, EMILIN1, ZNF585B, STRIP2, CEP170B, OR5H14, TRPV4, COL1A2, PAK3, MUC5B, PDHA2, SRGAP1, ZNF415, PHF12, ZFHX3, RTKN, STK4, H2AC4, LRFN1, PRKCG, CDK12, DLGAP1, PLCB2, NFE2L2, KANSL2, TENT4A, SUGP1, SLIT3, GPRASP2, NOS1, RANBP2, IRF1, SPOPL, CLTC, ALPK1, KIAA1755, HAP1, DNAAF2, SYDE2, RNASEL, ZMYM6, MAGEL2, LRRC4C, HNRNPL, ZNF582, BMPER, SARDH, PHC3, MYO3B, UTRN, MMEL1, CFAP61, MMP14, ACER3, ATP6V1A, DPH1, PMS2, SPECC1L, MAST2, COL4A3, ZBTB14, ADAMTSL1, EPHA6, SV2B, PHRF1, ALAS2, IGFBP3, SPINDOC, ZNF701, MYH8, SMTN, TAGLN, ITGA2, ANK2, EXD1, JUNB, NUMA1, MIA3, UNC80, MUC4, PDE3A, OR4P4, USP19, ATP6AP1, KRI1, SMARCC2, ADGRV1, MAPT, PNPLA7, SPTBN5, TECRL, MON2, STXBP2, OR2T12, SNX19, BABAM2, NEB, PKD2L1, MRTFA, FBXO4, EIF4B, ARSK, C2CD3, BTK, HKDC1, NLRP2, C7, NCKAP5L, PPIE, SFI1, KCNF1, SSH2, LRIG2, PRB3, TFAP2A, JAK2, OR13C4, DHX9, POM121L12, MAPKAP1, MYO19, TSPAN5, NELFA, SYNDIG1L, ACTA1, SNRPN, SCN8A, SMG1, ZNRF3, IDE, PAX5, MEX3B, TNKS2, IRF8, KCNJ2, DIS3L2, ABI3BP, OR51B6, LINGO2, UQCRHL, ABCA3, DUSP6, ELF4, GYS1, PLA2R1, LRRC74A, KIAA0319, OR2W3, SYMPK, SUPT5H, HERC3, POR, PCDHB7, PLXDC1, NPHP4, DHX37, SH3RF3, KPNA2, PSMA1, COL1A1, GDPD3, THSD4, SMARCAD1, NALCN, PRCC, NRP2, NUP214, GALNT13, BRAF, USH2A, TAF15, TRPC3, ZSCAN18, TPI1, ZNF835, MTMR14, SGCE, GPR37, RP1L1, PFAS, CNTN3, CTTNBP2, RBM27, RGPD2, TMTC2, CKAP2L, HNRNPA1, LRP4, RAD18, LRRIQ3, IL13RA2, PMFBP1, CIC, COL18A1, NPY, ARID4B, DNAH11, CEP192, ZFP64, PDZRN4, DUSP16, ING5, DDX51, SP3, ITGA11, CFAP74, RGS17, FAM47B, LAMA5, LRP1, SLC38A9, TGM6, RAP1B, AJUBA, C10orf71, GAPDH, SMG5, IRX1, ASPSCR1, TIE1, SGTA, PCDH9, DHX38, NCOA1, MDC1, TAF5, PCDHA9, DNAAF9, ZNF318, WNK2, OLFML2B, ARFIP1, STAT4, PIK3CG, TPH2, UBR5, MISP, MFHAS1, ZNF112, AGO1, MPP2, COL5A3, OR51I2, PCIF1, CYBA, GRM1, MYO16, ADCY4, TNFRSF1B, TNPO1, USP24, LRBA, RSPH10B, PRKCD, H2BC21, ANKRD12, UBR1, BTNL3, LIN7A, CCDC88C, FRK, PIGG, MAPK1, DSC2, MMP16, SERPINF1, ADGRF3, RBM39, WTAP, FAF1, RPTOR, ABCC8, FGFR4, OCA2, ARID1B, IFNAR1, KIT, FOSL1, BAZ2A, NLN, PCDHGA11, KLHDC7A, ANXA1, NSUN7, GRIN2B, CDS2, OR5AS1, TAF3, KIF14, ABI3, PTBP2, ATP2B2, RARB, PRKD3, STAT5A, CNGA1, TASOR2, PRG4, SPTBN2, SLC20A2, SRCIN1, PPFIA3, ANO2, DHX29, MAP9, ZNF750, PLEKHM1, HINFP, COL28A1, ZAN, TRAF3IP3, YWHAZ, RGPD4, ANKRD27, PKHD1L1, PER1, MASP1, ERN1, SUCO, MKRN3, STAG1, CFH, LAMC2, PLXNB1, APC, CDK14, PSMF1, ANKS6, SLC41A2, OSBP, CSRNP3, MUC16, UBE2L6, KMT2C, NLRC5, ATP1B3, PUS7, DNAH17, TRRAP, ZNF473, ADGRL1, SLC25A43, OR8J1, NPHS1, IQCE, DCAF12L2, RBMXL1, ZNF880, POLR1A, POLR2B, PTPN14, ANKRD30A, OR4C12, CHST2, AHNAK, LUZP4, ZNF211, TXK, BUD13, OR6F1, MACROD1, EYA1, UFL1, PARP2, RHOBTB2, GUCY2C, ZNF483, PCSK5, COL6A5, NAV1, ATP2B4, POLR3A, ZNF629, NRXN3, OR2M2, ZMYM3, DBH, CCDC9B, ZAP70, ART1, AMD1, PRDM9, ABCB6, UBA6, ZNF878, ABHD16B, PDZD2, GRIK4, RAD17, PCDHA8, ZBTB49, GARIN3, IRS1, ANK3, KDM6B, SFSWAP, KCNV1, GSE1, COL4A1, TAFA2, INPP5J, TACC3, PCDH7, JUP, SLC4A7, NOLC1, EGR1, SERPINA5, WASHC4, DISP1, ADAR, SNX30, GRM7, PDSS1, SMCHD1, STAT3, UGT2A1, HBS1L, CNNM1, PCDHGB4, DENND3, ZNF548, CCT5, ABL1, NTM, ZNF37A, POLR2F, TSPOAP1, KIR3DL2, RICTOR, ELK4, SLCO5A1, TNR, RIPOR2, RPRD2, ACTN1, MMP20, GRIN2D, TBX18, PTPRF, SCAND3, TRIM27, PCDHGA7, LDHC, THRAP3, PYGB, CPAMD8, ZNF106, TGFBR2, TNRC18, FGF23, SARM1, RGL4, HSPA4, LGR6, REL, DPPA4, KLHL34, CUL4A, MAGEB3, AMOTL1, FGFR3, COL27A1, LARP1, WBP11, ANXA6, KNTC1, PRPF8, COL3A1, BCLAF1, MAN1B1, EIF3B, HERC6, PFKL, USP15, KIAA0232, ACTL8, DHODH, ERBB3, COL2A1, RNF130, CHST6, CTTNBP2NL, BIVM-ERCC5, LRRC4, RUFY2, QSER1, AKAP5, ABCB4, NXPH1, EPHA10, SATB2, ANKRD50, CLVS1, HEATR5B, MYH13, SUPT16H, PCDH19, ARAP1, SLC9A9, NLRP12, KCNA3, ARNT, PCNX3, HERC1, B3GALNT1, ZNF836, GAD2, ANKS4B, TP53BP2, MYO7B, CBX1, KCND2, CACNA1I, ATP7B, PPIL2, SLK, PNPLA8, TRANK1, ITPR2, ZNF257, EIF4A1, CLOCK, PDE12, EPHB1, WDR62, RASGRP3, STK32B, DYNC1H1, DNAH9, F9, SLC35G3, CT47B1, PAPOLA, SLC8A3, KCNAB2, ZNF728, ZNF551, AMMECR1, XPO1, ANKRD44, UNK, EGFR, FLNA, OR7A5, PIKFYVE, SLC3A2, TNPO2, HARS1, DTD1, DGKB, PPFIBP1, HLA-B, KANK4, ZNF562, HOXD12, SLC12A1, ITGA8, CCDC170, TKT, ZP2, BRINP3, LILRB5, ATAD3A, USP27X, STKLD1, MET, EPB41L3, THEMIS, RPLP0, TTBK1, COL11A1, TRIM45, ZIC5, CRYBB1, CD248, RINT1, PIK3C2G, PIK3CD, MUC17, SEL1L2, SETD2, RYR3, ZNF383, CLDN16, PAIP2B, ZNF675, ACMSD, ESYT3, KMT2A, PTPN21, NEURL4, DNAH10, AKR1B1, SESTD1, KCNQ4, CTNND2, ANKLE2, DCAF1, CPPED1, ABCF1, ADAMTSL4, LDAH, MRGPRX2, EPM2AIP1, PIWIL2, MPRIP, ZFC3H1, SCN11A, PIK3C2A, TENM2, CACNA1B, MPZL1, PDS5A, MYO1F, PTDSS1, PCDHA10, RTF1, KDM5C, ZNF700, AGAP4, ATAD2, AHI1, HSP90AA1, CSMD1, L2HGDH, PLEC, KIF26A, URM1, H4C12, GRK5, HHIPL2, ARHGAP21, TVP23A, NKTR, RIOK3, CTNNA1, PABPC4, CTCF, SIRT2, CEP290, HECTD2, OR5M11, KALRN, MSH2, CNTNAP2, INSR, EPHA1, COL4A2, CCNB3, TRIO, MC2R, DOP1B, DOCK4, SLC5A7, CD44, SLCO1C1, COL9A3, ITGB1, SLC22A1, KAT6B, GAB1, NIBAN2, AK5, ZNF746, GTF2E1, CLTB, SP140L, SLC26A7, EIF4G1, FXR1, SDCCAG8, NPAP1, SPTBN1, MYH15, PRRC2A, SLC25A22, LBP, DYSF, NBEAL1, ST18, IDS, PLEKHH2, PABPC5, PALS1, MICAL2, PELI2, MAN1A2, MPPED1, NR2F2, CRYGS, FAM53B, ZNF510, SLC9D1, TOP2A, MCM6, TRPM1, SLC8A1, POLG, FRYL, PIK3CA, ZNF440, JPH3, CTTN, PTEN, SNPH, ME3, PCDHGA6, LNX2, CR1, FBXW7, PARP4, ZNF583, WNK3, THAP4, ABCA2, ASPH, PDE7A, CDH11, ARHGAP29, RADIL, CACNA1D, ANO3, CLSPN, BLM, APLF, CAPRIN2, MOS, MYLK, TTC27, MTCL3, UBE3C, MAEL, RAD51C, TUBB4A, PARG, MAK, BCL11A, VAV1, OR4C15, TRIOBP, ANGPT1, DHX8, PTPRK, OR8I2, UGT1A4, NAPA, ZZZ3, NMUR1, EZHIP, ZXDA, TRAPPC2, WDR70, ZNF45, ACSS3, NOTCH2, TNXB, SCYL1, DLG5, GADD45GIP1, GPR158, IL1RAPL2, ZNF565, OR2T33, FFAR1, TMTC3, XRCC4, BMP3, GFOD2, ZNF615, ABHD12, TMEM132E, ANKZF1, MTNR1A, SACS, RGL3, PDXDC1, RSRC1, ATF7IP, CLTCL1, ZNF385D, SLC26A9, CEP41, ZNF202, ACTB, PALLD, PCDHGA8, RBBP6, CPNE7, CREBBP, RP1, SBF2, TOM1L2, ADAMTS20, USH1C, SREBF1, ACO1, EEF1A1, FERD3L, CYP26B1, NSD3, CENPF, SENP5, DNAAF3, RELN, TNS4, MAP3K7, NCMAP, HOXD10, HJURP, TNK2, ZNF471, ZNRF4, EML3, DMBT1, JMY, SKI, WDR6, CDH10, GFRA1, NOTCH3, PRR14, YOD1, RXFP2, PTGER4, TPR, SLC8A2, NIPBL, TRPM6, ADCY3, CASQ2, TRIM71, DVL3, FOLH1, SLC9A6, LPA, C1S, SVIL, DNMT1, NRCAM, NRDC, TFAP2B, ITGB6, CDH4, DST, MYOM2, ATAD5, HTATSF1, EIF3A, GNPTAB, FLT3, PKM, DCAF6, MRC1, NOTCH4, FANCM, DNHD1, NES, HAO1, ZNF174, ZBTB21, ARID5B, EPPK1, MAGI3, SEL1L, TMEM200C, WDR44, PPP1R9A, PNLDC1, PCDHGB3, BMS1, SLC15A2, ZNF12, ZNF724, POU2F2, STOX1, ZNF761, EPHA2, MBOAT7, CHD4, OR6N1, HMGA2, CORO2A, SMARCA4, SNRPA, DCAF4L2, ALDH1L2, EPDR1, CHAT, TMTC4, SIPA1L3, OPCML, ZNF99, CAMK2B, HCFC1, VRTN, KRT33B, ZNF778, AGTPBP1, PCDHGA12, AHNAK2, BTBD8, DHCR7, CAPN12, PCDHGC5, SEMG2, MLH3, FGD5, COIL, KRT6A, ZNF687, SLC23A2, VASP, FLNC, TTC16, KRT5, SLX4, MYOM1, FRAS1, BUB1, RIMS1, GABPA, PHLPP2, SIN3A, RLIM, TRIM68, FRY, PARP8, NAT8, SORBS2, IGFN1, OFD1, SNCAIP, GLG1, CFAP65, POTEB3, NR0B1, APAF1, ADAMTS14, TAF1, RALYL, GAL3ST4, CHD8, HSPD1, LIMS2, GRM5, HERC2, KPNA1, MTMR3, TUBGCP4, PCDHA7, IRX4, BTAF1, ANKRD11, NRAP, USP34, CDH13, ARHGEF19, KIF20B, AXIN1, UMPS, MB21D2, TRIM36, ABCA13, TET2, BCAS3, SMARCA2, C8orf34, C3, EFHD2, RCSD1, H1-5, CTNNA2, DSEL, RALGAPA2, AFDN, RNGTT, MEX3D, MYH4, WWP1, NELL1, ADAMTS19, TOP1MT, ITGA4, CACNA1C, ZNF507, DGKZ, TLR8, ZNF543, CDH1, HUWE1, LTBP4, EEF1A2, PARN, MAMDC4, PCDH18, CRK, PCLO, SSRP1, NFXL1, VIRMA, ASB10, PCDHA6, GLYR1, CFAP95, PBRM1, SASH3, PPEF2, HPS6, ADAM19, TCERG1, PLA2G4A, SYT6, ANLN, ERN2, PPP6R3, RHBDF1, LRCH4, SFRP4, ZSCAN1, ZKSCAN7, APLP1, PRCP, CASK, ARNT2, TANC1, SPTAN1, FBXL13, TAF6, DCPH1, KCNC1, AZIN1, NEMF, RBBP7, GLIS3, HSPA9, DNAH5, ATP8B4, CDH5, GUCY2D, BCCIP, PCDHB5, ABCA9, SPANXN2, VWA8, NECTIN2, VIPR2, ANAPC1, ALOX15B, NLRP9, GTF2I, FOXJ3, KRT75, CSNK1E, PSMD1, CACNG4, DTNB, KIAA1217, BRME1, THSD7A, GRIPAP1, PCDHGA3, MRPS23, DENND4B, FBH1, TONSL, ENPP6, ZNF157, CFAP54, HGF, PRDM11, PHIP, VPS53, TMOD1, CHD5, PRKCA, PCDHA4, ZNF281, PLXND1, RUFY3, ZNF184, RAP1GAP2, SLC30A8, COG5, MICAL3, ALCAM, SYTL1, JADE3, LRP5, ADAMTS18, XIRP2, ZNF280A, BMP2K, SMG7, USP31, PFKM, SMOC1, CAND1, CNTN5, ZNF569, MDGA2, PRDM16, MTR, JAK1, SYBU, FREM1, ZC3H13, PPP1R21, PRDM2, KIF6, SPAG9, MND1, STON2, KDM2B, XRN2, MYB, PFKFB1, WFIKKN2, FOS, WDR81, PTPRZ1, CASS4, SLC25A32, ZNF512, EPB41L1, GRIK5, TLK2, SOX5, NID1, F13A1, NFKB2, IRF2, CNTN2, SORL1, ZNF540, DNAH3, ZFP14, ZBTB3, C16orf78, BCAR3, SEMA5B, KDM6A, GOLGA2, JAG1, MYH1, LAMA3, DGKQ, ASAP3, SEC24B, COL6A6, UBE4A, MPST, CDH6, TEX101, SMC3, PEX5L, FAM133A, GTF2F2, IL12RB2, DNAH6, EWSR1, GRIK1, COL4A6, PCDHA13, CELSR3, PCNX2, AMER2, WDR19, EPRS1, LRP12, OR2T3, CSMD3, OR5M8, MTBP, NPR2, NADSYN1, POLR3B, ZNF217, PSMA8, UPF2, GGN, KIRREL3, INTS10, IFT140, GABRA2, RPA1, KMT2D, AURKC, CPSF7, FLII, MCUB, TTN, OR11L1, DDX47, IARS1, DPP4, C10orf88, MAST4, RBMXL2, DAPK1, ZNF709, ASXL1, CLCN1, BMPR2, SLC25A17, ATN1, CDK13, VPS33B, STK31, ASPM, FAM184A, RHOA, ITGB4, KIAA0319L, AGAP1, H2BC12, PIAS3, NPR3, OTC, PCDHB11, HOOK1, ATM, CTNND1, GABRR1, SRBD1, ARHGAP22, RASGRP2, DSG1, MTHFD2, MAPKBP1, SLC39A10, RBM26, PLEKHG4, IBTK, WASHC2C, ZNF189, IPO9, ABCC5, MYH7, IQCN, MAP1B, TPX2, MPL, PEBP4, CACNA2D2, ZFP91, G2E3, PSMC2, VEZF1, DOCK8, IQGAP1, GAS2L1, ABRA, PLEKHH3, MDN1, TMEM132B, ZNF208, NOTCH1, NOX3, FCRLA, SMTNL1, INPP4A, NRP1, FAT2, NFRKB, ZNF595, NCOA5, CRB1, COL4A4, MUC3A, CSMD2, SV2A, LRRC66, B2M, VSTM4, NOS3, NCOR1, ECEL1, ARHGAP35, RAB3IP, KRT79, KIDINS220, FOXO3, SNAI2, VEZT, G6PD, BUB1B, HYDIN, ITGAX, NUBPL, LDB2, ANKS3, SART1, GMDS, JMJD7-PLA2G4B, CIT, TEK, COL22A1, BOP1, BMP6, COL6A3, RNF213, DBX2, KRT1, DDX18, ZNF324B, CSPG4, MYPN, MYT1L, ODAD1, SLIT2, USP35, XPO7, TJP2, SYT10, COPB2, COL6A1, CWF19L2, SALL3, CDHR1, PUM2, SELP, FAM171A1, CNGA3, ATP5MG, RIPOR1, HS3ST4, MTMR11, GABBR2, TTF2, NCF2, THAP5, PERP, UVRAG, PHF21B, SMC1A, DDX3X, TAB2, LIG1, AMOT, PLPPR4, SLC9B2, STRN3, WIPF3, BLTP3A, SERPINE1, ACAP2, LIMA1, CWH43, ALOX5, ACACA, BICD2, BRIP1, ZNF98, RAC1, EPB42, PDE4A, OR4C11, DCLK1, CCDC88B, TAS2R1, TJAP1, TLL2, TMEM132A, OR5D18, GMIP, NUP58, CLCN2, TRIP11, SLC45A2, WDR72, PABPC1, VCPIP1, CYLD, SPATC1, ATAD2B, SMG6, STK36, SHANK2, CIZ1, FLNB, SLC27A5, PLG, PTBP1, GBP3, PNLIPRP1, CLASP1, RREB1, BRWD3, MAPRE3, ENPP3, ADGRA3, PRKDC, ANKS1B, TNIP1, SLC6A18, ANXA4, RBM15B, RRN3, ADGRB2, PIGU, KLHL24, LAYN, ABCD3, UBQLN1, PLEKHG2, SAMHD1, ARFGEF2, NSD1, CCDC191, FADS2, OR52N1, RASA3, SERINC1, LEF1, MCF2L2, IGSF3, TBCE, USP33, CATSPER1, ADGRB1, ZNF616, ZNF623, TRIM51, ZNF384, SHC1, IRF4, CRX, FCGR3A, COL4A5, ADGRF1, SLC24A4, SIPA1L2, TMED8, FARP1, EMILIN2, UBR2, USP32, TIAM2, CEACAM5, MUC7, CAPN15, C7orf57, RB1, TESC, FAT3, BEST3, GYG1, KDR, SOS2, GARNL3, UTP11, STAG2, DPP10, OR2M7, PIK3C2B, SLC25A19, ANKRD52, OR2L2, SCAF4, NSD2, SPEN, GPR12, BRD8, NFKB1, MARF1, NBPF14, RSPO2, MAP3K10, GNAT1, FCAR, PDE7B, TMEM72, OR52N4, LRP8, TIA1, GPR50, KIF18A, CFP, DMD, SAMD9, PLEKHA5, L1CAM, CACNG8, HAL, SEC14L1, LDLR, TKTL1, MANBAL, WASHC5, TBX22, ZBTB24, TLE1, FSTL5, ZNF860, TGM5, DAPK3, TRMU, STRADA, SLC6A15, LRRC37A2, NBN, DNAH7, RASA1, IKZF2, NBPF10, ACTG1, IGF2R, CDH19, MAST1, DPP9, MYC, NEBL, ZNF33A, BCAR1, ULK1, DISC1, FYB1, CGB7, TGM4, ARMC5, YWHAH, RUVBL2, ECE2, CYRIB, EP300, BCL2L2-PABPN1, PPP1R3F, CCSER2, DUSP1, EEF1E1, RFX5, ANAPC7, FMN1, SAMSN1, GNAS, CSRNP2, RPS6KC1, ZSCAN5B, NUAK2, SLC4A3, STXBP5L, DAP3, WNK1, ABCC6, EXPH5, CUL3, CFAP46, ABCA1, LAMB4, WASHC2A, HPS5, KCTD8, BRD4, THBS1, GDF10, BLZF1, OTOGL, PSPC1, ITPRID2, CD163, ATP2A1, ARHGAP5, TMEM165, TAF2, RIC1, ZBTB22, DDR2, ADCY1, FNBP4, HRAS, ATRX, EHBP1L1, GRB14, ERBB2, CHGB, GFPT2, NLRP1, RBM5, RIC3, AGO4, CPT1B, AXIN2, TENT5D, ATP1A1, SH3PXD2A, SUPT6H, DOCK2, ZNF407, CCDC146, PKLR, DRC7, FSHR, ATP2A3, FCGR1A, VWA3B, LPIN2, TRAP1, ADAM20, MAGI1, ZNF394, PKD1, IFT80, MBD5, CDK17, TARDBP, KPRP, MGMT, ALK, MKI67, TMCC2, CNTN4, EPC2, ZNF329, PPP1R10, CDH12, SIN3B, PCDHA12, APOB, ZSWIM2, POLD1, AK9, UGT2B17, ZNF546, ABL2, SPATS2L, LDHAL6B, TP53BP1, FN1, KRTAP10-4, SHC3, NONO, CFHR4, NELL2, SPTLC3, CHEK2, GGCX, ARHGAP39, CASP8, PHKA2, CCZ1, GDPD5, SKIC3, COL9A2, VWF, KNSTRN, USP9X, SLC18A3, HSPG2, DSPP, FMN2, DLG2, SOX2, MUC5AC, MCHR2, SEC16A, RXRG, PGM2L1, ZNF10, CDH24, MACF1, NEK1, GP1BA, DCST1, PDE11A, GFRAL, REV3L, EHHADH, IGDCC4, MAD2L1BP, TK2, HK3, OR11H12, NAA25, GALNT18, PIEZO2, DDX11, FSIP1, H3C11, SPATA31H1, CEP250, OBSCN, MAP4K3, ZNF536, KANK2, MFN1, FAM193A, NUFIP2, KIF27, OR4K1, SI, GBF1, TRIM56, SHC4, LRRN3, CCND1, ATP13A3, COL7A1, LPAR1, MYT1, SYNE1, MAP3K4, EDC4, KDM2A, PCDHB8, NCF1, NLRC3, PCDHA11, PGK1, CACNB2, PCDHGB5, DOCK5, HRNR, BSX, ABHD8, HPS3, SNCA, LHFPL3, PRSS27, KCNA4, RASGRF1, MYO5B, GRIK3, GABBR1, SPATA31G1, SSTR3, SLC6A17
Column: Table_4.XLSX-hnscc-Column_A_The_genes_from_the_database_DriverDb_and_their_number
Caption: and circRNA were marked in the network as driver and tumor suppressor triads, respectively (**Supplementary Table 4**)  Click here for additional data file

Genes (14): ITGB1, HOXD10, PKM, SERPINE1, IRS1, NID1, FOXM1, CASK, HMGA2, ANLN, DPH1, SFRP4, RTKN, SETD2
Column: Table_4.XLSX-hnscc-Unnamed_1
Caption: and circRNA were marked in the network as driver and tumor suppressor triads, respectively (**Supplementary Table 4**)  Click here for additional data file

Genes (966): ETS2, BRD7, ATMIN, AZGP1, CST5, FXN, AJAP1, DNAJB4, SGMS1, AIF1, CLDN1, ELOA, CDKN1A, CYB5A, DAPK3, ZBTB16, NR0B2, BBC3, EPHB2, ING4, HSPB7, NSD3, FZR1, IGFBP4, PPP1R1B, PRKAA2, BMF, RPRM, HINT1, SYNPO2, IRF5, GJA1, UNC5A, KAT5, ING1, VSNL1, LRP1B, HIVEP3, WIF1, EDNRB, LMNTD1, CEBPD, TSC2, RNASET2, EPHA3, VDR, ARL6IP5, HLTF, RAP1A, TMPRSS6, ZFP36, NR2C2, BCL10, LHX4, IER3, PML, SIRT1, CHEK1, TIMP3, DIABLO, GBP1, AXIN2, EPB41, CYB561D2, SOCS3, TRIM32, KISS1, ACY1, RHOB, S100A2, NAPEPLD, ALDH1A2, ONECUT1, EEF1E1, PLA2G2A, PHB1, HIRA, CD4, TCHP, ITGAV, PHACTR4, NUAK1, XPO5, SUZ12, SPARC, PAX4, PLAAT4, TMEFF2, PHLDA3, ISG15, PHLPP1, CREM, SIRT2, IRAG1, TNFRSF10A, SFRP4, TTF1, CD44, CADM3, EPHB6, PRDM11, ADAMTS18, CHST10, RASSF8, LLGL1, DUSP5, LOX, PALB2, PLEKHO1, DEUP1, EAF1, HECA, NRBP1, OSCP1, PLXNC1, TSG101, TP53INP1, DACT1, TAT, DCUN1D3, SRGAP3, KL, PHC3, SH2B3, DNAJB1, HIPK2, THSD1, ZMYND10, SPINT2, PLK5, WDR48, UHRF2, DDB2, IGFBP3, ZFP36L2, GNAT1, SHISA3, CREB3L1, CABLES1, RCHY1, NDN, MAPK10, AIMP1, DPP4, AIM2, HCAR2, SERPINI2, RB1CC1, CADM2, GSDME, HOMER2, LXN, PLA2R1, LATS2, BATF2, GUCY2C, SDHB, ASS1, TPTE2, CDC73, CDX2, LRRC3B, WT1, ASCL1, ZBTB7C, PRKCD, DSC3, CHD1, POU2F3, PTPN11, TSC1, NKX2-8, CXCL12, TNFRSF12A, SIK1, PPARA, NFKB1, GKN2, AHCYL1, EFNA5, NIT2, TCF3, PTPN2, HTRA2, PCDHGC3, FRS3, CCAR2, NDST4, ALOX15B, CBL, SUFU, THY1, CACNA2D3, VIL1, TMEM127, FBXO31, LRRC4, PRDM2, ID4, SPRY2, PTPRJ, CD82, SOX11, HTRA3, MT2A, VWA5A, PPM1A, PDGFRL, FOXA2, NUMB, RBMS3, MYO1A, JDP2, FLCN, MT1M, DLC1, CYB5R2, WWOX, DUSP9, TRIM62, CAMTA1, DMD, CMTM3, ZIC1, CTNND1, YPEL3, MLH3, FBXL13, ABCG2, CXCR2, CTNNA3, ESRP1, SMARCA2, BNIP3L, DAB2, PER2, TGFB1, SMARCB1, UBIAD1, SEC14L2, PHOX2A, BMP10, TSPAN32, TP63, IL17A, TRIM13, CDCP1, MST1, DUSP1, SFRP2, IRAG2, SFRP1, IGFBP5, MXI1, ANXA1, CAMK2N1, TSSC4, DCDC2, SPARCL1, RASAL2, POU6F2, TMEFF1, TIPE2, DMBT1, ABI2, ROR2, PINX1, THBD, SAFB2, VEZT, LIMD1, LEFTY1, PRKAA1, STAT3, AGTR1, TBX5, CDH5, ETV6, ING3, PDX1, NCOA4, AKR1B1, UCHL1, IGF1, ZDHHC2, GATA4, E2F1, CSF2, LHX6, PTPN13, GKN1, DMTF1, TREX2, LIMA1, PTPRT, RASSF1, RBBP8, PAEP, E2F2, FADD, ZBTB18, ZBTB4, DSP, PRDM5, KMT2C, RITA1, RBM14, CDKN2C, SETD2, STK11, ARL11, GSK3B, BCL6B, CTNNA2, MYO18B, BLCAP, HOXB13, PLCB3, GATA5, TWIST2, TRIM24, TRIM35, RBM5, CCN6, LSAMP, TNFSF12, CDK2AP1, BICRA, TSPAN13, DIRAS1, SMARCC1, BASP1, RNF111, ZBTB48, MTUS1, TNFAIP3, BIK, IGFBPL1, CDH13, FOXL2, NPAS2, FOXP3, FBXO32, IGFALS, DOK3, HACD4, MAL, MST1R, SCRIB, MIA, SFRP5, GRIN2A, MME, NHERF1, SPINK7, EXTL2, HTRA1, MIA2, EPB41L3, GABARAP, KDM8, BMAL1, HPGD, PLA2G7, MOB1B, PROX1, DCN, NKX3-1, NINJ1, PAWR, TUSC1, CAV1, PTPRC, RPS6KA6, NGFR, RND3, STUB1, BTG3, BANP, DEFB1, IKZF1, SAMD9L, RB1, BEX2, CDK2, KDM3A, ITGA7, EPHB4, IQGAP2, PIAS1, NTRK3, NUPR1, FOXO6, RARB, CXCL14, SMAD4, GPC5, ARHGAP29, BRINP1, DLEC1, HIVEP1, ZFP82, ST7, NUP98, CCNDBP1, LITAF, EAF2, TMPRSS11A, GSN, S100A11, RASAL1, TGFBR3, KDM5A, CNTNAP2, BLNK, RBL2, EBF3, ITGA5, PRKCB, DNAJC11, DENND2B, NRCAM, HOPX, IL24, MAP2K4, TP53BP2, PPARG, PANX2, HTATIP2, CTDSPL, OLFM4, EYA4, DCLRE1A, FUS, CEACAM1, GALR1, DOK2, HEPACAM, CRNN, TNFSF9, MTAP, PLK2, RASSF10, ALPL, RPA1, KRT19, TFPI2, AIP, CSNK1A1, KLF4, MSMB, NBN, CNN1, SKP2, BARD1, CLDN23, TSC22D1, IRF1, TRIT1, LTF, CFTR, ADAMTS8, ARID1A, PKNOX1, UIMC1, WNK2, BAX, TBL2, CEBPA, CST6, EED, FLNA, SH3GLB1, GPX3, RNH1, PTEN, ASXL1, MZB1, MTSS1, AFAP1L2, ARMC5, ARHGEF12, ARMC10, LZTS1, BECN1, EDA2R, SERPINB5, PYCARD, RIGI, PPP3CC, PFN1, BMP2, PRDM4, PAIP2, RNASEL, YAP1, FHIT, TRIM3, TNFRSF18, ZMYND11, NME1, GLS2, PEBP1, SCGB3A1, CDKN2B, MAPK9, DDR2, PRDM1, TGFBI, ERRFI1, ADARB1, PHLDA2, PARK7, PTPRK, PARP1, CDH11, MAP3K8, PAFAH1B1, MOB1A, IGF2R, MUS81, ESRRB, PCGF2, AHNAK, AIMP2, PEG3, HSPD1, KCNRG, PLD1, FOXC1, DAB2IP, RPL5, SEMA3F, PDS5B, PRKN, BHLHE41, STARD13, XAF1, DAPK2, CHD5, NF2, L3MBTL4, PRR5, RHOBTB2, RAD51C, MFSD2A, STAT1, SHQ1, LAT2, FBP1, PDCD4, KLF10, LGALS7, STRADA, PACRG, ST13, MARCKS, EXTL1, PTPN23, DNAI7, CBFA2T3, CASP2, GLI1, NDRG4, RPL10, NPM1, CNDP2, IFT88, SEMA3B, SYNM, CUX1, NOTCH3, IKZF2, SKIL, CDH4, PLK1, MYBBP1A, EPHB3, SHPRH, UNC5C, RASL10B, ANP32A, BIN1, MCPH1, LIFR, MAT2A, RASL11A, CIZ1, SELENBP1, PRKCE, CADM4, MSH2, TCEAL7, CRIPTO, SRPX, PDSS2, PRKAR1A, DLG1, ZNF185, ESR1, CLU, PTGDR, CCN2, ZNF292, TNFRSF10B, TGM3, HRG, G0S2, WFDC1, BLID, TCF7L2, ERBB4, CXCL10, FYRD1, ING2, PANO1, CDO1, VHL, CREBBP, GADD45GIP1, CADM1, LRIG3, CMTM5, AHRR, SAFB, FOXO1, OPCML, INTS6, NRSN2, GJB2, FANCG, CYGB, ACVR1C, GAS1, CBX5, CHFR, GLIPR1, H2AX, CAVIN3, ANAPC1, PPM1L, SAA1, HACE1, MAP3K4, UFL1, RPL11, UBE2QL1, MLH1, RNF8, RAD23B, TFAP2A, PGR, SASH1, HBP1, KLK10, CPNE7, GPC3, PRICKLE1, DENND2D, FAS, FBXO25, SIRT6, ADPRH, SPTBN1, GGNBP2, DLK1, SFN, UVRAG, RASL10A, OSGIN1, LEFTY2, NFATC2, SSBP2, RECK, IRF3, PIWIL2, KLF5, RTN4, SOX1, EHF, IGFBP7, PEA15, MINDY3, MT1G, CSRNP1, EPHA1, RINT1, ESR2, TOM1L2, MCC, GADD45A, EPAS1, DIRAS3, PTPN1, CCDC136, COP1, ZHX2, THRB, ARF1, PCDH10, HDAC1, TUSC2, BRSK1, EXTL3, RNF180, CHEK2, GSTP1, UNC5B, SIRT4, NR4A3, EGLN3, RACK1, THBS1, PLCD1, STK10, SALL2, PHF6, CCNC, EZH1, PGRMC2, ATF3, FHL1, PCDH9, RTN4IP1, DCC, NNAT, TAGLN, BRCA2, TRIM15, SOX7, WDR11, VEGFA, ITGB3, NDRG1, EI24, TP53BP1, SLIT2, PTPN6, NCOA5, MAP4K1, WNT7A, TES, EGR1, ILK, PLAAT2, SOX15, CUL5, MBD4, JUP, GSTT1, ANGPTL4, BTK, ROBO1, PPP2CB, TP73, GORAB, BMPR1A, ITGB1, RANBP9, EMP1, EGR2, DAPK1, MARVELD1, PF4, GTPBP4, RASSF4, RBMX, SCYL1, RBM6, SP100, LIN9, MAX, DND1, ACHE, RUNX2, IFI16, DNAJA3, LRIG1, DFFA, NDRG2, EHD3, TANK, IDH1, CHUK, WNT5A, ARG1, BCL2L11, BLM, NPRL2, GADD45G, CTNNBIP1, DIDO1, VPS53, SOD2, RBP1, UNC5D, SMCHD1, TOPORS, ALOX15, PIN1, TET2, RPS6KA2, PAX6, SLX4, SYK, AKAP12, SLC39A4, ZNF668, CCDC154, CASP5, RBM4, ERF, FSTL1, ANXA7, FOXO4, ZNF382, KIF7, FAT4, RASSF3, CDK6, AMH, PPP2R2C, ECT2, NEURL1, MNT, COPS2, RAB7A, FABP3, MT1F, SOCS1, PPP2CA, TSLP, SLC5A8, DOK1, PDLIM4, KIF1B, HIF1A, CSMD1, PRODH, NEDD4, CXXC4, BTG2, STAT5A, CDH17, PLAGL1, AMER1, RBM38, E2F3, PTPA, CAPG, DNMT1, IKZF3, BCR, CXXC5, BTG4, PLCE1, NOL7, CIC, PTCH1, GADD45B, DUSP6, ZNF366, TRIM31, AXIN1, PPP2R1B, RBBP7, DNMT3B, UBE4B, EXT1, SIRT3, GANAB, HDAC3, GNMT, FOXA1, LATS1, PTPRD, MDC1, NOP53, CITED2, IRF8, ADAMTS9, RASSF2, IRF4, SLC39A1, ZFHX3, GREM1, USP12, SPRY4, FOXD3, HNF4A, SALL4, RAB25, WNT11, ZC3H10, DUSP26, KDM3B, RBL1, PCDH8, PLAAT3, DKK3, MCM9, TXNIP, PKD1, RUNX3, PDCD5, DPH1, RAP1GAP, NRF1, TTC4, PNN, EMP2, BRF1, SCUBE2, VIM, PPP1CA, DACH1, USP33, CUL2, PTPN12, EGLN1, ECRG4, BRMS1, PHLPP2, IRX1, BCORL1, GPRC5A, RNF144A, BMP4, HSP90B1, CNOT3, SPI1, IL17RD, FBLN1, FRK, HIC1, SDHA, TNK1, NR4A1, XRCC5, KANK1, NR1I2, DKK1, PYHIN1, CTCFL, SMYD4, MAD1L1, SDHD, FOXO3, PTCH2, SYT13, EXT2, DUSP22, THRA, SIAH1, CDKN1C, INPP4B, ZYX, ING5, KRIT1, MADD, EIF3F, ARB2A, KLK6, PCDH17, FH, RASSF5
Column: Table_4.XLSX-hnscc-Unnamed_2; Table_4.XLSX-gastric-Unnamed_2; Table_4.XLSX-liver-Unnamed_2; Table_4.XLSX-lung-Unnamed_2; Table_4.XLSX-breast-Unnamed_2; and 2 more
Caption: and circRNA were marked in the network as driver and tumor suppressor triads, respectively (**Supplementary Table 4**)  Click here for additional data file

Paper: PMC8149909 (part 1 of 5)
